Source: Rummagene, which extracts columns of genes from supplementary tables. Genes are given as human symbols even where the study used another organism, and not in the table's order.

Genes (6): SETD7, SUV39H1, HDAC2, KDM6A, EZH2, HDAC4
Column: v1.xml-Table_2-Enzyme

Paper: PMC9322755
